Paper: PMC7657496
Gene lists read by software from the paper's tables and supplementary files (Rummagene). Names were converted to human gene symbols, whatever the organism studied; row order is not kept.

Column: pone.0240895.s009.xls-2-WBSF_DE_analysis_for_gene
Caption: 2C; adjusted p-value ≤ 0.1 genes were DE for WBSF, tenderness and marbling, respectively (**S3 Table**)  List of DE genes for WBSF, tenderness and marbling.The meat quality traits were measured in longissimus dorsi muscle from a multibreed Angus-Brahman population. The estimated fold change and adjusted p-value by gene are shown. * Comparison tough vs tender; + comparison high marbling vs low marbling.(XLS)  Click here for additional data file
Genes (624): A2M, AAMDC, AASS, ABCA10, ABCC10, ABLIM1, ACADM, ACADSB, ACBD5, ACIN1, ACO2, ACOX3, ACSL1, ACSM1, ACTN2, ACTR1A, ADAMTS1, ADAMTS9, ADIPOQ, ADIRF, ADPRS, AFF4, AFG3L2, AGPAT5, AIFM1, AKR1B1, ALAS1, ALDH4A1, ALDH6A1, ALDH7A1, ANGPTL4, ANKRD23, ANPEP, ANXA3, AP1M1, AP4S1, APAF1, APOLD1, APOO, ARHGAP29, ARHGAP31, ARHGEF12, ARHGEF18, ARHGEF6, ARIH1, ARL5A, ARMCX3, ARPC5L, ARPIN, ARPP19, ASH2L, ATAD1, ATF3, ATG13, ATG16L1, ATP5F1A, ATP5F1B, ATP5F1C, ATP5F1D, ATP5MC1, ATP5MC3, ATP5MF, ATP5MG, ATP5PB, ATP5PD, ATP5PF, ATP5PO, ATP6V1A, ATPAF1, B3GALT6, B4GALT3, BAHCC1, BAHD1, BCKDHB, BCL2L1, BCL7B, BDH2, BIN3, BIRC2, BOD1L1, BRPF1, BRPF3, BTG2, C1QB, C1QBP, C1R, C2CD2, C2CD2L, C4A, CAMSAP1, CANT1, CARD11, CARNS1, CASC3, CATSPERD, CCDC186, CCDC71, CCSER2, CD163, CDADC1, CDC73, CDK19, CDK20, CDK9, CFB, CHCHD2, CHPF, CHRDL1, CIC, CISD1, CKMT2, CLCN7, CLIC5, CLK2, CLK3, CLK4, CLTA, CNDP2, CNPPD1, CNTFR, COG1, COMT, COQ3, COQ5, COQ8A, COQ9, COX4I1, COX5A, COX5B, COX6B1, COX7A1, COXFA4, CPEB4, CRELD1, CRK, CS, CSK, CST3, CYC1, CYCS, DAGLB, DCAF12, DCHS1, DDX41, DELE1, DENND4A, DENND5B, DFFB, DHRS7B, DLAT, DLC1, DLD, DMRT2, DNAJC14, DNAJC24, DNAJC7, DNM1L, DOLPP1, DPAGT1, DPY19L4, DVL3, DXO, EDEM2, EEF1G, EGFL7, EGFR, EGR1, EIF3J, EIF4E, EIF4E2, EIF5A, ELK3, ELL2, ELMO2, EMCN, EME1, EMILIN1, EMILIN2, ENGASE, ENOPH1, EPAS1, ERAL1, ERBIN, ERF, ERLIN2, ESCO1, ESRRA, ESYT1, ETFA, ETS1, ETS2, FABP4, FAM219B, FASTKD4, FBXO6, FBXW7, FDXR, FEM1C, FERMT2, FGF1, FH, FLT1, FNBP1L, FNIP1, FRMD3, FRZB, G0S2, GALNT15, GANAB, GAREM2, GARRE1, GCSH, GDPD5, GEMIN4, GET3, GFM1, GFM2, GGCX, GLCE, GOSR2, GOT1, GOT2, GPAA1, GPAM, GPN2, GPR27, GPX3, GTF2B, H1-2, HABP2, HACL1, HCCS, HCFC1R1, HERC3, HERPUD2, HEYL, HGS, HIBADH, HIBCH, HIF3A, HINT3, HNRNPA2B1, HNRNPA3, HNRNPK, HOMER1, HS1BP3, HSDL1, HSPA9, ICMT, ID1, IDE, IDH3A, IDH3B, IFRD1, IFT54, IL17D, IMMT, ING2, ING4, INPP5K, ISCA1, ITGA1, ITGA6, ITGB5, ITGB6, ITPRIP, JADE1, JAGN1, JARID2, JCAD, JRK, KDM4A, KDM6A, KDR, KGD4, KHNYN, KIAA0753, KLF6, KLHL34, KMT2E, KRAS, L2HGDH, LETM2, LGALS4, LIAS, LIPE, LRFN3, LRPPRC, LRRN2, LTBR, MAP3K2, MARK2, MARK4, MATR3, MBD4, MBD6, MBTPS1, MCAM, MCRIP2, MDH1, MDH2, MEAK7, MED9, MEN1, MET, MFNG, MGAT4B, MGST1, MICOS10, MICU3, MID1IP1, MIGA2, MIX23, MLYCD, MMADHC, MMP14, MMUT, MON1B, MORC2, MPC1, MPC2, MPDZ, MPV17, MRPL12, MRPL18, MRPL19, MRPL21, MRPL35, MRPL44, MRPL45, MRPL51, MRPL53, MRPS31, MTMR14, MTO1, MTURN, MUL1, MVP, MYD88, MYL3, MYO1B, N4BP2L2, NAA20, NAB1, NAPEPLD, NCLN, NCOA5, NCS1, NDST2, NDUFA12, NDUFA5, NDUFA9, NDUFAF5, NDUFAF6, NDUFB3, NDUFB5, NDUFB6, NDUFB9, NDUFC1, NDUFS1, NDUFS2, NDUFS3, NDUFS4, NDUFS7, NDUFV1, NEDD4L, NEURL2, NHEJ1, NIPSNAP2, NKIRAS2, NMRK2, NOA1, NOL12, NOTCH1, NR1H2, NR4A1, NRP1, NSD2, NSUN4, NUP214, NUPR1, OAF, OGDH, OLFML1, OPA1, OSBPL8, PALM2AKAP2, PALS1, PARK7, PARP11, PARP16, PCCA, PCED1A, PCNX3, PCOLCE2, PDE3B, PDHA1, PDHB, PDHX, PEG10, PGP, PGS1, PHC1, PI4KA, PIAS4, PIGV, PIM1, PIP4P1, PLA2G12A, PLAT, PLIN1, PLK2, PLN, POLA1, POLA2, POMT1, PPARA, PPM1K, PPM1M, PPP1R3C, PPP2CA, PRDX2, PRDX3, PRKAA1, PRKCA, PRKCSH, PRKG1, PRMT2, PROCR, PROX1, PRR14L, PRR33, PRRG3, PTGES2, PTPRB, PYGO2, RABEP1, RABEPK, RABGGTB, RABIF, RAD51D, RAI1, RAI14, RANBP2, RBM12B, RBP4, RDH13, RETREG2, RGS5, RHOG, RHOT1, RILPL1, RNF122, RNF166, RNF167, RNF26, RNF44, RPS6KA2, RRP1, RTEL1, S1PR1, SACK1H, SBNO2, SCAMP4, SCARB1, SCYL3, SDHAF2, SDHB, SEMA3F, SERPING1, SETD1A, SF3A1, SF3B1, SFRP5, SGK1, SH2D3C, SHROOM3, SIX2, SLC16A1, SLC20A2, SLC25A3, SLC25A30, SLC25A37, SLC25A4, SLC35B2, SLC35E2B, SLC39A10, SLC43A2, SLC61A1, SLCO5A1, SLMAP, SLX4, SMDT1, SMPD1, SMUG1, SNAP29, SNAPC4, SNX8, SP2, SPAG8, SPAG9, SPARCL1, SPP1, SPRYD7, SPSB3, SRL, SSH1, SSU72, SSX2IP, ST3GAL1, STAT5A, STK36, STOX2, SUCLA2, SUCLG1, SUCLG2, SUDS3, SULF1, SULT1A1, TAMALIN, TANK, TATDN2, TBC1D20, TBX3, TCOF1, TEK, TENT5A, TET2, TFAM, TFB2M, TFE3, TFRC, TGFBR3, TGFBRAP1, THG1L, TIMM23, TIMP3, TK2, TKT, TMEM126A, TMEM129, TMEM135, TMEM138, TMEM143, TMEM39B, TMEM43, TMEM88, TMOD3, TMUB2, TNIK, TNS3, TOMM20, TOMM40, TOMM5, TOP3A, TOR1B, TPP2, TRABD2B, TRAP1, TRAPPC12, TRARG1, TRIB1, TRIM2, TRIM55, TSEN34, TSFM, TSKU, TSPAN14, TSPAN9, TUBA4A, TUSC2, TUT4, TXNL4B, UBE2D1, UBE2K, UCK1, UCP2, UPF1, UQCR10, UQCRB, UQCRC1, UQCRC2, UQCRH, UQCRQ, USB1, USP30, VAC14, VARS2, VDAC2, VPS18, VPS26B, VPS37C, WBP1L, WDR11, WDR81, WHR1, WIZ, YME1L1, ZBTB39, ZC3H12C, ZC3H3, ZC3HC1, ZDHHC18, ZFAND2B, ZFYVE27, ZNF184, ZNF286A, ZNF319, ZNF34, ZNF346, ZNF384, ZNF385A, ZNF398, ZNF516, ZNF526, ZNF579, ZNF646, ZNF691, ZNF7, ZNF74, ZNF79, ZNF830, ZSCAN29, ZSCAN30

Column: pone.0240895.s009.xls-2-Tenderness_DE_analysis_for_gene
Genes (64): ABRA, ACTN2, ADPRS, ANGPTL4, APAF1, ARHGEF18, ASH2L, BCAR3, C4A, CAMKK2, CDK20, CFB, CHFR, CLIC5, DENND4A, DOLPP1, EGR1, EME1, EP400, FBXW7, G0S2, HCFC1R1, HDAC7, HEYL, HINFP, IGSF8, ITGB6, KLHL34, KRI1, LIAS, LRRC14, MON1B, MRPL35, MTERF4, MYD88, NDUFB5, NFRKB, PALS1, PARK7, PCNX3, PMM2, PPIP5K2, PPM1K, QTMAN, RAB11FIP3, RILPL1, SACK1H, SBNO2, SLMAP, STAT5A, TFRC, TMEM41A, TOP3A, TRAP1, TRIB1, TYK2, UNC13B, WDR62, WDR81, YIPF7, ZC3H12C, ZFYVE27, ZNF106, ZNF7

Column: pone.0240895.s009.xls-2-Marbling_DE_analysis_for_gene
Genes (180): ABCC10, ABCE1, ACTN2, ADRB2, AMACR, AMZ2, ANKRD1, ANKRD2, ARB2A, ARCN1, ARG2, ARID5A, ARPP19, ASB5, ATE1, ATG4D, ATP6V0B, ATRAID, B4GAT1, BBS12, BMP2K, CCDC28A, CD46, CDK17, CDK5, CFL2, CMC2, CNKSR2, COMMD9, COX17, CREB5, CTNNBIP1, CTPS1, CTXN3, CUTA, DBNDD1, DENND5B, DIP2B, DNAJA2, DNAJB4, DOT1L, DYNC2I1, DYNC2I2, EHMT2, EIF2AK3, ENAH, FAHD2A, FAM168A, FHIP2B, FYTTD1, GCNT4, GDE1, GEM, GPATCH2L, HABP2, HAGH, HBEGF, HDAC9, HIF1A, HOGA1, HSD17B10, IBTK, IFRD1, IL11RA, ILF3, INSIG2, ITGB1, ITPA, KBTBD12, KLHL41, KNSTRN, KPNA1, LAMP1, LARS1, LMCD1, LMO4, LNPK, LRRC2, LRRC8B, MACF1, MCM10, MCM7, MED25, MORC3, MORC4, MOSPD3, MPPE1, MRPL11, MRPL34, MRPS17, MTFMT, MTHFD1L, MTHFR, MUSTN1, MYC, MYF6, MYH10, MYL12A, MYO18B, NAA15, NAA25, NEU3, NFKB2, NRAP, NUCLEOLIN, ORC4, OSBP2, PA2G4, PDXDC1, PIN1, PLEKHF1, PLN, POPDC3, PPP1R35, PRXL2B, PSPC1, PUS7, PXMP2, RAB33B, RAB3GAP1, RANBP6, RASA1, RBM39, RCAN1, RHBDF2, RRAS, RRP8, RSPO3, SCAMP3, SEC31A, SERINC1, SFPQ, SLC31A1, SLC35D1, SLC38A2, SMAD1, SMARCA5, SMNDC1, SMU1, SPECC1, SRFBP1, ST6GALNAC2, SYNCRIP, SYNPO2, TAF1C, TARS1, TEX261, TLN1, TMEM219, TMTC3, TOMM20, TPRG1L, TRAF3, TRAFD1, TRIM55, TRMT6, TSPAN31, TSR1, TTC27, UBALD2, UBE2Q1, UBXN6, UCK2, UQCC5, USF2, USP13, USP14, USP21, WDR73, WDR83OS, WWTR1, XIRP2, ZBTB21, ZBTB43, ZFP36L2, ZFTRAF1, ZNF24, ZNF771, ZNF800, ZNHIT1

Column: pone.0240895.s012.xls-5-Gene
Caption: KLHDC8B and DIDO1 genes are discussed below. The SLMO1 gene encodes three different isoforms (**S6 Table**)  Structural features of genes and isoforms identified using the exon expression analysis for the meat quality index.Meat quality was recorded in longissimus dorsi muscle from a multibreed Angus-Brahman population. + The transmembrane region was predicted using the TMHMM2.0 server [50]; * Protein domains were predicted using the PROSITE server [51]. NA = not applicable.(XLS)  Click here for additional data file
Genes (6): DAZAP2, DIDO1, KIAA2013, KLHDC8B, PRELID3A, WDR77

Column: pone.0240895.s008.xls-1-Expression_association_analysis_for_gene
Caption: Expression of 208 genes was associated with the meat quality index (**S2 Table**)  List of genes and exons identified using the expression analysis for the meat quality index.The meat quality index was constructed using observed phenotypes measured in longissimus dorsi muscle from a multibreed Angus-Brahman population. The association p-values and estimates of betta for gene and exon normalized counts are shown.(XLS)  Click here for additional data file
Genes (190): ABCC5, ABLIM1, ACTR3B, AFF1, AGA, ALMS1, ANKRD12, ANKRD39, AP1G2, ARHGAP10, ARHGEF3, ARPC5L, ARRDC4, ARSG, ATP6V1C1, ATRAID, AVL9, B3GALNT2, BBX, BDP1, BLOC1S2, C4A, CARS2, CAVIN3, CBFA2T2, CBL, CCDC6, CD34, CDC34, CHRNA1, CIAO1, CLEC3B, COL8A1, CORO6, CPOX, CREM, DAZAP2, DBI, DBNDD1, DDX55, DHX30, DIABLO, DIDO1, DKK3, DNAJC3, DPP3, DRG1, DUSP22, DYNC2I2, ECE2, EMP1, ENDOG, EPB41, FCF1, FGGY, FHIP1B, FILIP1L, G3BP2, GLTP, GNB1L, GPAT4, GRK4, GRK5, H1-3, HECTD4, HERPUD1, HEXA, HPCAL1, HYCC2, IRAG1, IRF2BP2, IRF2BPL, JAM2, KDSR, KIAA2013, KLF15, KMT5A, LIFR, LMBR1, LMTK2, LOXL1, LRP6, LSM12, MACO1, MAF, MCRS1, MEAF6, MICALL1, MPPE1, MTDH, NDFIP1, NDRG3, NFIL3, NFKB2, NOS3, NUDT12, OSBP2, OTULIN, PCOLCE2, PDK4, PDSS1, PDXP, PEBP1, PGS1, PIK3C2A, PITPNC1, PJA2, PKNOX1, POGK, POLH, POLR1E, POLR2E, PPARGC1B, PPP1R21, PRPF18, PRR14L, PRRX1, PTOV1, PYCR2, QTRT1, RALGAPA2, RASAL2, RIC8B, RNASE4, RNF144B, RPL3, RSF1, RYK, SEC22B, SH2B1, SH3RF3, SLC16A6, SLC17A5, SLC22A5, SLC25A36, SLC4A7, SMIM7, SPPL3, SPRYD4, SQOR, SSR1, ST6GALNAC2, STAT5A, STK3, STK40, SURF6, SYNJ2, SYNRG, TAF3, TENT4B, TEPSIN, TFPI2, THG1L, TJAP1, TM2D2, TMEM120B, TMEM167B, TMEM186, TP53, TRAPPC9, TRIP4, TRMT6, TRPM7, TSC1, TTC3, TTN, TYMS, UBE2O, UBL3, UCP2, UNC13B, UTP11, VAMP8, VEZT, VIPAS39, VLDLR, VMA12, WAC, WDR12, WDR73, WDR77, WWC3, YJU2, ZFAND1, ZFPL1, ZNF106, ZNF184, ZNF274, ZNF287, ZNF771

Column: pone.0240895.s008.xls-1-Expression_association_for_exon
Genes (1455): A2M, AAAS, AARS1, AARS2, AASS, ABCA3, ABCB10, ABCB8, ABCC10, ABCC5, ABHD10, ABHD16B, ABHD3, ABLIM1, ACACA, ACAP3, ACBD4, ACOT7, ACOT9, ACP5, ACSL4, ACTN1, ACTN4, ACTR3B, ADAM10, ADAM15, ADAM9, ADAMTS2, ADARB1, ADCY4, ADCY6, ADD3, ADGRA3, ADGRL2, ADIG, ADSS2, AEBP2, AFF1, AGA, AGAP1, AGPAT3, AGRN, AKAP13, AKAP8, ALDH16A1, ALDH4A1, ALG11, ALG2, ALG8, ALMS1, ALPK2, AMFR, AMPD3, ANAPC1, ANAPC7, ANGEL2, ANKHD1, ANKIB1, ANKRD11, ANKRD12, ANKRD16, ANKRD17, ANKRD49, ANKS1A, ANKS3, ANO6, ANO8, AP4B1, AP5S1, APLP1, APPBP2, APTX, ARAP1, ARCN1, AREL1, ARF5, ARF6, ARFGAP1, ARFGEF2, ARFIP2, ARHGAP1, ARHGAP10, ARHGAP20, ARHGAP21, ARHGAP28, ARHGEF10, ARHGEF3, ARHGEF7, ARID4B, ARMC5, ARMCX1, ARPC4, ARPC5L, ARRB1, ARRDC4, ARSB, ARSG, ASAP3, ASH2L, ATF2, ATF7, ATG13, ATG2A, ATG2B, ATG4B, ATM, ATOSA, ATP13A2, ATP13A3, ATP6V0E1, ATP6V0E2, ATP6V1A, ATP6V1C1, ATP6V1D, ATRN, ATXN7, ATXN7L1, AURKAIP1, AVL9, AZI2, B3GALNT2, B4GALT1, B4GALT6, B4GAT1, BABAM1, BAG4, BAZ1B, BAZ2A, BBIP1, BBS12, BBS5, BBS9, BBX, BCAP31, BCAR1, BCAT2, BCL2L1, BCL2L13, BCORL1, BDP1, BEND7, BICRA, BIN3, BLM, BLOC1S2, BLTP2, BLTP3A, BOD1L1, BPTF, BRD10, BTAF1, C1QTNF9, C1R, C1S, C2, C2CD2, C2CD5, C4A, CABLES2, CACNA1H, CACUL1, CAD, CALCRL, CAMK2G, CAMKK2, CANT1, CARS2, CASD1, CASP8AP2, CASTOR1, CAVIN3, CBX7, CC2D1B, CCDC14, CCDC141, CCDC149, CCDC18, CCDC186, CCDC47, CCDC6, CCDC86, CCDC91, CCDC93, CCHCR1, CCN1, CCNC, CCNDBP1, CCNJ, CCNK, CCP110, CD34, CDC27, CDC34, CDC5L, CDC7, CDH15, CDK3, CDK5, CDK5RAP2, CDKAL1, CDS2, CDYL, CELF2, CELSR2, CENPC, CEP104, CEP170, CEP250, CEP290, CEP295, CEP350, CEP95, CERS1, CFB, CHD3, CHD4, CHD7, CHD8, CHD9, CHRDL1, CHRNA1, CIAO1, CLASP1, CLCN7, CLEC16A, CLEC3B, CLOCK, CLPX, CLTRN, CMPK1, CMTR1, CNDP2, CNNM3, CNOT10, CNPPD1, CNPY2, COG2, COG3, COG4, COL18A1, COL5A3, COL8A1, COP1, COQ5, COQ6, COQ8B, CORO1B, CORO6, COX11, CPOX, CPT1A, CREB3L1, CREM, CRTAP, CRYBG3, CSNK2A2, CSPP1, CTC1, CTDNEP1, CTIF, CTNNBIP1, CTNNBL1, CTSK, CTSO, CUEDC1, CUL7, CUL9, CUTC, CWF19L1, CXCL3, CYB561D2, CYB5R4, CYFIP1, CYP1B1, CYP26B1, CYP2R1, CYTH3, DAAM1, DAAM2, DAB2IP, DAGLB, DALRD3, DAZAP2, DBI, DBNDD1, DBR1, DCP1B, DCTN4, DDHD1, DDRGK1, DDX23, DDX31, DDX41, DDX49, DDX52, DDX54, DENND2B, DENND3, DENND4A, DENND4C, DEPDC5, DHRS4, DHX15, DHX34, DHX37, DHX8, DHX9, DIABLO, DICER1, DIDO1, DIMT1, DIO3, DIP2C, DIS3, DKK1, DKK3, DLG1, DLK2, DNAH12, DNAJC10, DNAJC13, DNAJC17, DNAJC3, DNAJC5, DNM1L, DNMT1, DNMT3A, DOCK1, DOCK6, DOLPP1, DPF3, DPH2, DPH5, DPP3, DRG1, DTX4, DUS1L, DUS3L, DUSP22, DYM, DYNC2I2, DYNC2LI1, EBF1, ECE2, ECSCR, EDC4, EDRF1, EEF1D, EFCAB14, EFNB1, EFS, EGFLAM, EGLN2, EHBP1, EHMT2, EIF1AD, EIF2D, EIF2S1, EIF3CL, EIF4EBP2, EIF4G3, EIF6, ELF4, ELL2, ELMO2, ELMOD3, ELN, ELOVL1, ELP1, EMILIN2, EML2, EMP1, ENDOG, ENOPH1, ENTPD4, EPB41, EPB41L2, EPB41L5, EPHX1, EPS15L1, ERAP1, ERCC1, ERCC3, ERCC6, ERCC8, ESR1, ESYT1, EWSR1, EXOC5, EXOC7, EZH1, FAM111B, FAM133B, FAM135A, FAM151B, FAM193B, FAM76B, FAM91A1, FAN1, FAS, FBLN2, FBN1, FBXL6, FBXO7, FBXO8, FBXW8, FCF1, FGFR4, FGGY, FHIP1B, FHIP2B, FILIP1L, FKBP11, FKBP14, FLYWCH1, FMNL2, FN1, FN3KRP, FOCAD, FOXD3, FOXJ2, FOXJ3, FOXK1, FRMD4A, FTL, FTSJ3, FUBP3, FUCA1, FUCA2, FUNDC1, G3BP2, G6PD, GAA, GABPA, GALC, GALK1, GALK2, GALNT16, GALNT2, GANAB, GAS6, GBE1, GCAT, GDPD5, GEMIN5, GEMIN7, GEMIN8, GGA1, GGCX, GGNBP2, GID8, GIGYF1, GIT1, GLRX2, GLRX3, GLYCTK, GLYR1, GMPPA, GMPPB, GMPS, GNAI1, GNB1L, GNE, GNG2, GOLGA4, GOLGA7B, GOLM2, GOLT1B, GON4L, GOPC, GOSR1, GOSR2, GPALPP1, GPAT4, GPATCH11, GPATCH4, GPC4, GPR107, GRAMD1A, GRK2, GRK3, GRK4, GRK6, GSS, GSTA4, GSTM1, GSTZ1, GTF2H2, GTF2I, GTF2IRD2, GTF3C1, GTF3C3, GTF3C5, H1-3, HACD2, HAUS6, HCRTR1, HDAC3, HDAC4, HDAC6, HECTD4, HELZ, HERC2, HERPUD1, HEXA, HGS, HGSNAT, HID1, HIP1R, HK1, HMG20A, HMGXB3, HNRNPH3, HNRNPM, HOOK3, HOXB3, HP1BP3, HPCAL1, HPS1, HPS5, HS3ST2, HSD17B4, HSDL1, HSF2, HSPA12B, HSPA14, HSPD1, HSPG2, HTT, HUWE1, HYAL2, IBA57, IBTK, ICE1, IDE, IDUA, IFFO1, IFI35, IFT140, IFT54, IKBKB, IKZF4, IL1R1, IL33, ILF3, IMPA1, IMPDH1, INCENP, ING5, INO80, INO80E, INTS1, INTS10, INTS2, INTS4, INTS6, INTS7, INTS9, IPO11, IQGAP1, IRAG1, IRAK1, IRF2BP2, IRF2BPL, ISOC1, ITGA3, ITGA6, ITM2C, ITPRID2, ITSN2, JAK1, JDP2, JMJD1C, JMY, JRK, KAT7, KATNA1, KBTBD3, KCNMA1, KCTD2, KCTD5, KCTD9, KDM1B, KDM2A, KDM4A, KDM4B, KDM7A, KDM8, KDSR, KHDRBS1, KIAA0232, KIAA0586, KIAA1671, KIAA2013, KIDINS220, KIF13A, KIF3C, KIFBP, KIT, KLC1, KLF15, KLHDC8B, KLHL7, KMT2A, KMT2B, KMT2C, KMT5A, KRI1, L3MBTL3, LAMA5, LARS1, LBHD1, LBP, LBR, LCMT2, LDLRAP1, LEMD2, LEO1, LEPROTL1, LETM1, LGALS4, LIFR, LIMK2, LIPT1, LMAN1, LMBR1, LMTK2, LNPEP, LOX, LOXL1, LPIN1, LPIN3, LRBA, LRCH3, LRIG1, LRP1, LRP4, LRP5, LRP6, LRRC2, LRRC42, LRRFIP2, LSP1, LTBR, LTV1, LYRM4, LYSMD4, MACO1, MADD, MAF, MAGED1, MAGI1, MAL2, MAP2K2, MAP2K5, MAP4K3, MAP4K5, MAP7D3, MAPKAPK5, MAPT, MARF1, MASP1, MAST1, MAST2, MAST3, MBD5, MBTPS2, MCM10, MCM5, MCRS1, MCUR1, MDFIC, MDM2, MDM4, MDN1, MDP1, MEAF6, MED10, MED21, MED23, MED9, METTL14, METTL21A, METTL25B, METTL6, MFAP2, MFSD1, MGRN1, MIA2, MIB2, MICAL1, MICALL1, MIER1, MINDY3, MIOS, MKNK1, MKRN2, MLH3, MLLT1, MLLT3, MMAB, MMD, MMP14, MMRN2, MNMIP1, MOCS1, MON1B, MORC2, MORC3, MORF4L1, MPHOSPH8, MPPE1, MRC2, MRM3, MRPL16, MRRF, MTA2, MTCH2, MTDH, MTFMT, MTHFD1L, MTHFR, MTHFSD, MTIF3, MTO1, MTOR, MTR, MVK, MYCBP2, MYD88, MYLK, MYO1F, MYO9B, NAP1L1, NARF, NARS2, NAT10, NAT9, NAXD, NBAS, NCKIPSD, NCOA1, NCR3LG1, NCSTN, NDFIP1, NDRG3, NDST2, NDUFAF1, NEK4, NEK6, NEURL4, NFATC1, NFE2L1, NFE2L2, NFIL3, NFKB2, NFKBIA, NFKBIE, NFKBIZ, NHERF1, NHERF2, NIF3L1, NIPBL, NMNAT1, NOAZFP, NOC2L, NOC3L, NOL10, NOL6, NOL8, NOS1, NOS3, NOTCH2, NPHP3, NPRL3, NR2C2, NR3C2, NRBP2, NRDE2, NRG4, NSD2, NSD3, NSMAF, NSMCE2, NTRK2, NUB1, NUCB1, NUCB2, NUDT12, NUDT21, NUDT8, NUMBL, NUP133, NUP155, NUP160, NUP188, NUP205, NUP214, NUP35, OARD1, ODF2, OFD1, OGFR, OLA1, ORC3, OSBP2, OSGEPL1, OSTM1, OTULIN, PACS1, PAFAH2, PAK1, PANK2, PARM1, PARN, PARP16, PARP4, PAXIP1, PBRM1, PCGF1, PCNX1, PCNX3, PCOLCE2, PCSK6, PDE10A, PDE1B, PDGFRB, PDGFRL, PDK4, PDSS1, PDXDC1, PEBP1, PEF1, PEPD, PERP, PEX16, PEX6, PFKL, PGAM5, PGGT1B, PGS1, PHC2, PHF12, PHF2, PHF20, PHF20L1, PHF21A, PHIP, PHKG2, PHLDB1, PHLDB3, PHLPP1, PHOSPHO1, PHTF1, PHYKPL, PI4KA, PIAS2, PICK1, PIGS, PIGV, PIK3C2A, PIK3CB, PIP4K2A, PIP4K2C, PITPNA, PITPNC1, PITPNM1, PITRM1, PJA2, PKNOX1, PKP4, PLA2R1, PLCB3, PLCB4, PLCD4, PLEKHA3, PLEKHG2, PLOD1, PLPP7, PLS3, PLXDC2, PNMT, PNPLA6, PNPT1, PNRC2, POC1B, PODXL, POFUT1, POGK, POGZ, POLA2, POLD1, POLH, POLR1A, POLR1E, POLR2C, POLR2E, POLR3A, POLR3C, POLR3D, POLR3E, POLRMT, PPARGC1B, PPAT, PPFIA1, PPIA, PPIF, PPIP5K2, PPM1A, PPME1, PPP1R12A, PPP2R1A, PPP4R3A, PPTC7, PRDX4, PRELID3A, PREP, PRKAG3, PRKD1, PRKD3, PRMT7, PROCR, PROS1, PRP4K, PRPF18, PRPF19, PRPF31, PRPF39, PRPF40B, PRR14, PRR14L, PRRC2B, PRRC2C, PRRX1, PRUNE1, PSD3, PSEN1, PSEN2, PSMA6, PSME3IP1, PTCD3, PTK2, PTOV1, PTPN23, PTPRB, PTPRM, PTPRR, PTPRS, PUF60, PUS1, PUS3, PYCR1, PYCR2, QPCTL, QSER1, R3HCC1L, RAB12, RAB14, RAB21, RAB34, RAB3A, RAB3B, RAB3IL1, RABEP1, RABGAP1L, RAC1, RAD51D, RALGAPA1, RALGAPA2, RAP1GDS1, RAPGEF5, RARS2, RASA3, RASAL2, RASGRP2, RASGRP3, RASSF3, RB1, RBBP5, RBM23, RBM27, RBM34, RBM43, RBM45, RBM5, RBM8A, RBMS1, RC3H1, RCBTB1, RCSD1, RECQL, REEP3, RELA, RELCH, REPS1, RER1, RERE, RFWD3, RFX1, RGS12, RHBDF1, RHOF, RIPK1, RIPK2, RMDN3, RNF144B, RNF216, RNF25, RNPS1, RORA, RPAP1, RPF2, RPL3, RPS6KA2, RPS6KL1, RPTOR, RPUSD4, RRN3, RRP1, RRP9, RSF1, RSRC2, RTEL1, RTN2, RTN4IP1, RWDD1, RYK, SACM1L, SAE1, SAFB, SAMD4B, SAR1A, SARS2, SASH1, SBF2, SBNO2, SCAPER, SCRIB, SDC2, SEC16A, SEC22A, SEC22B, SEC23IP, SEC31A, SEC31B, SEMA4F, SENP2, SENP5, SERGEF, SESN1, SET, SETD1B, SETD6, SETD7, SETDB1, SF3A3, SF3B3, SFT2D2, SFT2D3, SGCG, SGF29, SGMS1, SGSH, SH2B1, SH2D3C, SH3GL1, SH3GLB1, SH3RF1, SH3RF2, SH3RF3, SHF, SHKBP1, SHPRH, SHROOM4, SIAE, SIDT2, SIN3A, SIPA1L3, SIRT7, SKIC3, SLAIN2, SLC11A2, SLC12A6, SLC16A6, SLC16A7, SLC17A5, SLC19A1, SLC22A5, SLC25A36, SLC25A53, SLC33A2, SLC35D1, SLC35F6, SLC38A10, SLC38A12, SLC41A1, SLC4A7, SLC5A6, SLC75A1, SLC9A5, SLC9A6, SLMAP, SLTM, SLU7, SMARCA2, SMARCA5, SMARCE1, SMC1A, SMG5, SMIM14, SMIM7, SMPD3, SMPD4, SMU1, SMUG1, SNRNP200, SNRNP40, SNRPA1, SNX11, SNX13, SNX16, SNX2, SNX29, SORBS1, SORBS3, SOS2, SP2, SP4, SPA17, SPART, SPG7, SPICE1, SPRYD4, SQOR, SREBF1, SREBF2, SRFBP1, SRP68, SRPK1, SS18L2, SSBP2, SSBP3, SSH1, SSR1, ST3GAL1, ST3GAL3, ST6GALNAC2, ST7, STAB1, STAM, STAMBP, STARD3, STARD3NL, STARD5, STAT5A, STAU1, STIMATE, STK10, STK11, STK3, STK38, STK40, STMN1, STRN, STT3B, STX11, STX16, STX17, STX2, SUGT1, SULF1, SUN1, SUPT3H, SUPT6H, SURF2, SURF6, SVEP1, SWAP70, SYNJ1, SYNJ2, SYNRG, SYTL4, SZT2, TACC3, TACO1, TADA2A, TAF1B, TAF2, TAF3, TAF8, TAL2, TAOK1, TAOK2, TARS2, TASOR2, TAX1BP1, TBC1D12, TBC1D17, TBC1D20, TBC1D22A, TBC1D25, TBC1D30, TBC1D31, TBKBP1, TBL3, TCEA2, TCF12, TDG, TECPR2, TELO2, TENT4B, TEPSIN, TERF2, TFPI2, TGM2, THADA, THAP4, THG1L, THOC2, THRA, THUMPD2, THUMPD3, TIMCC, TIMELESS, TIPARP, TIPIN, TJAP1, TJP2, TKFC, TLR3, TM2D2, TM6SF1, TMC4, TMCO6, TMEM120B, TMEM127, TMEM131, TMEM131L, TMEM145, TMEM167B, TMEM170B, TMEM185A, TMEM186, TMEM201, TMEM231, TMEM38A, TMEM39B, TMEM50A, TMEM63A, TMEM87A, TMX1, TMX3, TMX4, TNFAIP2, TNFAIP3, TNFSF10, TNK2, TNPO2, TNRC6B, TOE1, TOP3A, TOP3B, TOX4, TP53, TPCN2, TPR, TRAF2, TRAF7, TRAK2, TRAPPC12, TRAPPC9, TRARG1, TRDN, TRIM25, TRIM3, TRIM33, TRIP11, TRIP4, TRMT10A, TRMT13, TRMT2A, TRMT44, TRMT5, TRMT6, TRPM7, TRRAP, TRUB2, TSC1, TSEN54, TSGA10, TSLIG3B, TSLIG3C, TSPAN2, TSPO, TSPYL2, TSTD2, TTC13, TTC21B, TTC27, TTC3, TTC4, TTC8, TTI1, TTLL7, TTN, TTYH3, TUBGCP4, TUBGCP5, TUT4, TUT7, TVP23B, TXNRD2, TXNRD3, TYMS, UBA1, UBAC2, UBE2O, UBE2Q1, UBE2Q2, UBE3D, UBE4B, UBL3, UBR4, UBR5, UBXN7, UCP2, UFD1, UGGT1, UHRF2, UIMC1, UNC13B, URI1, USB1, USE1, USF1, USF2, USP12, USP2, USP21, USP3, USP32, USP34, USP36, USP42, USP53, USP54, USP7, USP8, UTP11, UTP25, UTY, VAMP8, VARS2, VEZT, VIPAS39, VLDLR, VPS11, VPS13D, VPS39, VPS4B, VPS50, VPS8, VSTM4, VTI1B, WAC, WASF3, WDR12, WDR4, WDR41, WDR46, WDR55, WDR59, WDR73, WDR77, WDR83OS, WHR1, WIPF3, WNK1, WNK2, WWC3, WWTR1, XAB2, XPA, XPNPEP1, XPO4, XPO7, XRN2, YARS1, YARS2, YEATS2, YIPF3, YJU2, YLPM1, YTHDF3, YWHAB, YY1, ZBTB11, ZBTB3, ZC2HC1A, ZC3H13, ZC3H7A, ZCCHC2, ZCCHC8, ZDHHC12, ZDHHC13, ZDHHC16, ZDHHC17, ZFAND1, ZFHX3, ZFP90, ZFPL1, ZFYVE1, ZFYVE26, ZHX3, ZMIZ1, ZMYM1, ZNF106, ZNF132, ZNF143, ZNF165, ZNF184, ZNF205, ZNF235, ZNF248, ZNF250, ZNF26, ZNF268, ZNF274, ZNF280D, ZNF283, ZNF287, ZNF316, ZNF317, ZNF318, ZNF335, ZNF341, ZNF383, ZNF45, ZNF554, ZNF569, ZNF592, ZNF614, ZNF621, ZNF638, ZNF652, ZNF668, ZNF688, ZNF74, ZNF771, ZNF79, ZNF8, ZRSR2, ZSCAN20, ZSCAN30, ZUP1

Column: pone.0240895.s010.xls-3-WBSF_DE_analysis_for_isoform
Caption: genes for tenderness and 43 isoforms from 42 genes for marbling (Fig 3 and **S4 Table**)  List of genes which isoforms were determined as DE for WBSF, tenderness and marbling.The meat quality traits were measured in longissimus dorsi muscle from a multibreed Angus-Brahman population. The adjusted p-value by gene is shown. Only genes with FDR ≤ 0.05 were included.(XLS)  Click here for additional data file
Genes (86): AGO4, ANKRD12, ANKRD23, ATP11A, ATXN2, BSDC1, CANT1, CAPN15, CBFA2T3, CCNQ, CEP104, COPS7A, DNAJC5, DST, DYRK2, EDC4, EFCAB14, EIF4E2, EIF4ENIF1, ENGASE, FBXW11, FHIP2B, GCN1, GEMIN4, GNAS, GOLGA3, GRAMD1A, HCFC1, HGSNAT, HMGXB3, IDH3B, IKBKG, JMJD4, KIAA0408, KIAA0930, LAMP2, MAP3K3, MAP3K4, MAZ, MCOLN1, MLLT1, NCOA2, NCOA6, NEB, NEDD4L, NKTR, NSD2, PDCD6IP, POLG, PPP2R1B, PRPF40B, RBM33, RELCH, RNF169, RPP21, SHC1, SIK3, SORT1, SPIRE1, SPPL3, SRRM1, SRRM2, STAU1, SUGP2, TATDN2, TCFL5, TCOF1, TMEM131, TNIK, TNRC6A, TNS3, TRIM65, TRPC4AP, TSC2, TSTD2, UCKL1, USP19, USP25, USP40, USP7, WBP1L, WIZ, ZMIZ1, ZNF140, ZNF317, ZNF385D

Column: pone.0240895.s010.xls-3-Tenderness_DE_analysis_for_isoform
Genes (11): ARPP19, CCSER2, DNAJC5, HDAC9, KDM4B, KIF1B, RTN4, SLC35D4, SPECC1, SYNCRIP, UBALD2

Column: pone.0240895.s010.xls-3-Marbling_DE_analysis_for_isoform
Genes (37): ADARB1, ANKRD12, ANKRD23, ARF6, ATXN2, BRD8, CCPG1, DMPK, EFCAB14, EIF4E2, GEMIN4, HMGXB3, KLHDC4, LAMP2, MAP3K3, MLIP, MOCS1, MYO18A, NKTR, PRKAG3, RAB11FIP3, RBM25, RNF169, SHC1, SRRM1, SUGP2, TMEM131, TMEM192, TNRC6A, TRIM65, TTC7B, USP7, VEZT, WBP1L, WTAP, ZNF706, ZSWIM4

Column: pone.0240895.s013.xls-9-Gene
Caption: The EIF4E2 isoform NM_001075795.2 was identified as DE (**S7 Table**)  Structural features of selected DE isoforms for WBSF, tenderness and marbling.Meat quality was recorded in longissimus dorsi muscle from a multibreed Angus-Brahman population. ^ The signal peptide region was predicted using the SignalIP 4.0 server [52]; + the transmembrane regions were predicted using the TMHMM2.0 server [50]; * Protein sequence modeled using the SwissModel server [46–48]. NA = not applicable.(XLS)  Click here for additional data file
Genes (5): EIF4E2, GNAS, LAMP2, MCOLN1, RTN4
